Paper: PMC10923031
Gene lists read by software from the paper's tables and supplementary files (Rummagene). Names were converted to human gene symbols, whatever the organism studied; row order is not kept.

Column: CAM4-13-e6892.nxml-TABLE_3-Genes
Genes (6): ARID1A, BAP1, CDKN2A, CDKN2B, FGFR2, KRAS
